Paper: PMC6830340
Gene lists read by software from the paper's tables and supplementary files (Rummagene). Names were converted to human gene symbols, whatever the organism studied; row order is not kept.

Column: fimmu-10-02534.nxml--Unnamed_0
Caption: Fisher Scientific, Waltham, MA, USA and incubated overnight at 4°C with a primary antibody (**Table 1**)  Forty marker FFPE panel for imaging mass cytometryTargetCD45CD39**β-CateninHLA-DRCD20CD68CD11bCD4CD8αCD31CD73TGFβGranzyme BCD57Ki-67CD3TIM-3LAG3PD-L1VISTAFoxP3PD-1ICOSIDOCD14CD204CD45ROD2-40CD56CD103CD38T-betCD15Cleaved Caspase-3CD163CD7P16 INK4ACD11cVimentinPan-Keratin
Genes (22): B3GAT1 CD14 CD163 CD274 CD38 CD4 CD68 CD7 ENTPD1 FUT4 ICOS IDO1 ITGAE LAG3 MSR1 NCAM1 NT5E PDPN PECAM1 PTPRC TBX21 VSIR
